Gene lists read by software from the paper's tables and supplementary files (Rummagene). Names were converted to human gene symbols, whatever the organism studied; row order is not kept.

Genes (6): CD34, CD28, PTPRC, CD38, THY1, SELL
Column: pone.0044693.s006.docx-0-CD_markers
Caption: line3 were described in supporting data; Figure S1, S2, S3, S4, and S5 and **Table S1**  Expression patterns of CD markers with Cell line-2 and Cell line-3. The Values were measured by percentage.(DOCX)  Click here for additional data file

Paper: PMC3443096
